Paper: PMC13674437
Source: Rummagene, which extracts columns of genes from supplementary tables. Genes are given as human symbols even where the study used another organism, and not in the table's order.

Column: IMO2-3-e70103-s001.xlsx-Table_S7-Table_S7_The_qRT-PCR_primers
Genes (29): BMI1 BMP4 BMP5 CACNA1E CALB1 CCNB1 CDK1 CYP27A1 CYP7A1 CYP7B1 DLL1 FST GAPDH IL1B LGR5 MET MYC NBL1 OLFM4 PDGFC RBL1 RGMB SLC2A2 SLC5A1 SMAD9 TGFB2 TGFBR2 TGIF2 VEGFD
